Paper: PMC10133305
Gene lists read by software from the paper's tables and supplementary files (Rummagene). Names were converted to human gene symbols, whatever the organism studied; row order is not kept.

Column: 41598_2023_Article_27544.nxml--Gene_names
Caption: related to LNM to predict the prognosis of LUAD, the expression profile data of **1**  Genes from LASSO regression and correlated coefficient valueCD70PRKCGMEP1ACBFA2T3TSPAN32PKHD1L1CD19TLR10MALDUSP26P2RX1Risk scoreHigh: ≥ 0.32796
Genes (11): CBFA2T3, CD19, CD70, DUSP26, MAL, MEP1A, P2RX1, PKHD1L1, PRKCG, TLR10, TSPAN32
